Paper: PMC12277416
Source: Rummagene, which extracts columns of genes from supplementary tables. Genes are given as human symbols even where the study used another organism, and not in the table's order.

Column: 41598_2025_11957_MOESM2_ESM.xls-The_DEGs-limma_DEG
Genes (157): ABHD5, ACSL1, ACTL6A, ADGRE3, ADGRG3, ADM, AGK, ALOX5AP, ALPL, AMPD3, AQP9, ARV1, AVPI1, BEST1, BST1, C5AR1, CAMP, CCL5, CD160, CD2, CD300LB, CD55, CDA, CEACAM4, CEACAM8, CEBPB, CEBPD, CEMIP2, CHST15, CLC, CLEC4D, CLEC4E, CMTM2, CPD, CRISPLD2, CRLS1, CSF3R, CSNK1D, CSTA, CXCL1, CYP4F3, DDIT3, DDIT4, DENND3, DOCK5, DUSP1, DUSP2, DYSF, ECHDC3, EOMES, FCGR3B, FKBP5, FOLR3, FOS, FOSL2, FPR1, G0S2, GABARAPL1, GCA, GK, GPX3, GZMA, GZMK, HIVEP1, HK3, IER3, IFNGR1, IFRD1, IGF2R, IL18R1, IL18RAP, IL7R, IRAK3, IRS2, ITGAM, JDP2, KLHL6, KLRG1, LCN2, LILRA2, LILRA3, LRG1, LY96, MANSC1, MCEMP1, MEGF9, MITD1, MME, MMP9, MTARC1, MXD1, NFIL3, NFKBIA, NKG7, NR4A2, NRIP1, OGFRL1, ORM1, OSCAR, OSM, P2RX1, PADI4, PDE4B, PELI1, PELI2, PFKFB4, PHACTR1, PILRA, PLA2G7, PLAC8, PLAUR, PLK2, PPP1R15A, PROK2, PRPSAP2, PSMA5, PYGL, QPCT, RBP7, REM2, RGS1, RGS2, RHOU, RNF24, S100A12, S100P, SAMSN1, SIGLEC5, SIPA1L2, SIRPB1, SLA, SLC11A1, SLC2A3, SLC30A5, SLC45A4, SLC49A4, SLPI, SOCS2, STAT3, SYTL3, TCN1, THBD, THBS1, TLE3, TLR4, TMCC3, TNFAIP3, TP53INP2, TREM1, TREML2, TRIB1, USP10, VNN1, XPO6, ZDHHC18, ZMAT3, ZNF467

Column: 41598_2025_11957_MOESM2_ESM.xls-The_DEGs-SVM_selected_features
Genes (37): ADGRG3, AQP9, ARV1, CD160, CEBPB, CEBPD, CEMIP2, CLC, DDIT3, DUSP1, DUSP2, DYSF, ECHDC3, FOS, GABARAPL1, HIVEP1, IGF2R, IL18RAP, IRS2, KLHL6, MEGF9, MTARC1, NFKBIA, NR4A2, PADI4, PHACTR1, PILRA, PPP1R15A, PSMA5, RHOU, SLC45A4, TLE3, TP53INP2, USP10, XPO6, ZDHHC18, ZNF467

Column: 41598_2025_11957_MOESM2_ESM.xls-The_DEGs-Random_Forest_selected_features
Genes (28): ALPL, CD160, CD300LB, CEACAM8, CLC, CYP4F3, DDIT4, DUSP1, FKBP5, FOS, GABARAPL1, HIVEP1, IGF2R, IL18R1, IL18RAP, LCN2, MXD1, NKG7, PHACTR1, PILRA, PLA2G7, PLAC8, PROK2, SAMSN1, SLPI, TCN1, TNFAIP3, ZDHHC18

Column: 41598_2025_11957_MOESM2_ESM.xls-The_DEGs-LASSO_features
Genes (13): CD160, DUSP2, FOS, GABARAPL1, GCA, IGF2R, IL18RAP, IL7R, KLHL6, PLA2G7, RHOU, SLPI, TCN1

Column: 41598_2025_11957_MOESM2_ESM.xls-The_DEGs-WGCNA_features
Genes (23): ABTB2, ACOT11, ADGRG5, ADORA3, ALOX15, BACE2, CAMK1, CCL23, CCR3, CLC, EEF2K, GFOD1, IL5RA, LTC4S, NDFIP2, OLIG1, OLIG2, PAFAH2, PRSS33, PTGDR2, RHOBTB3, SLC29A1, SMPD3
